Paper: PMC9782144
Source: Rummagene, which extracts columns of genes from supplementary tables. Genes are given as human symbols even where the study used another organism, and not in the table's order.

Column: metabolites-12-01208.pdf-0-Gene
Genes (8): RPL19 SF3A1 SLC2A8 SLC38A10 SLC38A2 SLC43A2 SLC7A5 SLC7A8

Column: metabolites-12-01208.pdf-3-Fall_Trial; metabolites-12-01208.pdf-4-Summer_Trial
Genes (6): SLC2A8 SLC38A10 SLC38A2 SLC43A2 SLC7A5 SLC7A8
